Gene lists read by software from the paper's tables and supplementary files (Rummagene). Names were converted to human gene symbols, whatever the organism studied; row order is not kept.

Genes (11): APC, ATM, CSF1R, CTNNB1, EGFR, KIT, MET, PIK3CA, RET, STK11, TP53
Column: pmed.1002230.s012.docx-0-Gene
Caption: Sequencing reagents and reaction conditions.(DOCX)  Click here for additional data file

Genes (5): BRAF, EGFR, KIT, KRAS, NRAS
Column: pmed.1002230.s012.docx-1-Gene
Caption: Sequencing reagents and reaction conditions.(DOCX)  Click here for additional data file

Genes (23): ABL1, AKT1, ALK, APC, ATM, BRAF, CDH1, CDKN2A, CSF1R, CTNNB1, EGFR, ERBB2, ERBB4, FBXW7, FGFR1, FGFR2, FGFR3, FLT3, GNAS, HNF1A, HRAS, IDH1, JAK2
Column: pmed.1002230.s011.docx-0-Gene
Caption: for which there were potential therapeutic, prognostic, or diagnostic implications (for full details see **S2 Table**)  Design of the cancer panel.(DOCX)  Click here for additional data file

Genes (23): JAK3, KDR, KIT, KRAS, MET, MLH1, MPL, NOTCH1, NPM1, NRAS, PDGFRA, PIK3CA, PTEN, PTPN11, RB1, RET, SMAD4, SMARCB1, SMO, SRC, STK11, TP53, VHL
Column: pmed.1002230.s011.docx-0-Gene_1
Caption: for which there were potential therapeutic, prognostic, or diagnostic implications (for full details see **S2 Table**)  Design of the cancer panel.(DOCX)  Click here for additional data file

Genes (22): APC, ATM, BRAF, CDKN2A, CSF1R, CTNNB1, EGFR, ERBB4, FBXW7, FGFR3, GNAS, HNF1A, IDH1, KRAS, MET, PDGFRA, PIK3CA, PTEN, RB1, STK11, TP53, VHL
Column: pmed.1002230.s004.xlsx-Non-Small_Cell_Lung_Carcinoma-Gene
Caption: Full details of the mutations detected in the prospective cohort are given in **S2 Data**  All mutations detected in the prospective cohort.(XLSX)  Click here for additional data file

Genes (20): APC, ATM, BRAF, ERBB4, FBXW7, FGFR3, GNAS, IDH1, KDR, KRAS, MET, NRAS, PDGFRA, PIK3CA, PTEN, PTPN11, SMAD4, SMARCB1, STK11, TP53
Column: pmed.1002230.s004.xlsx-Colorectal_Carcinoma-Gene
Caption: Full details of the mutations detected in the prospective cohort are given in **S2 Data**  All mutations detected in the prospective cohort.(XLSX)  Click here for additional data file

Genes (24): APC, ATM, BRAF, CDKN2A, CSF1R, CTNNB1, ERBB2, ERBB4, FGFR3, FLT3, HRAS, IDH1, KDR, KIT, KRAS, MET, NRAS, PIK3CA, PTEN, PTPN11, RB1, SMAD4, STK11, TP53
Column: pmed.1002230.s004.xlsx-Melanoma-Gene
Caption: Full details of the mutations detected in the prospective cohort are given in **S2 Data**  All mutations detected in the prospective cohort.(XLSX)  Click here for additional data file

Genes (16): ABL1, APC, ATM, BRAF, CSF1R, CTNNB1, KDR, KRAS, MET, NPM1, NRAS, PDGFRA, PIK3CA, PTEN, SMARCB1, TP53
Column: pmed.1002230.s004.xlsx-Other_Tumour_Sites-Gene
Caption: Full details of the mutations detected in the prospective cohort are given in **S2 Data**  All mutations detected in the prospective cohort.(XLSX)  Click here for additional data file

Genes (31): APC, ATM, BRAF, CDKN2A, CSF1R, CTNNB1, EGFR, ERBB2, ERBB4, FBXW7, FGFR3, FLT3, GNAS, HNF1A, HRAS, IDH1, KDR, KIT, KRAS, MET, NRAS, PDGFRA, PIK3CA, PTEN, PTPN11, RB1, SMAD4, SMARCB1, STK11, TP53, VHL
Column: pmed.1002230.s003.xlsx-Sheet1-Gene
Caption: basis, and the resulting p-values were corrected for multiplicity using a Bonferroni–Hochberg procedure [20] (**S1 Data**)  Statistical analysis of comparative gene mutation frequencies for cancer panel and whole exome sequencing/whole genome sequencing studies.(XLSX)  Click here for additional data file

Paper: PMC5308858
